Source: Rummagene, which extracts columns of genes from supplementary tables. Genes are given as human symbols even where the study used another organism, and not in the table's order.

Genes (2239): MTOR, CENPV, IDH3A, VTA1, NACA, GSTP1, CBFB, SET, DLST, NOTCH2, RNMT, UTP6, IMMT, CARM1, LARP4B, TES, RBM8A, PCNP, SDHA, NUP153, HSPA8, SRPK1, PRKCSH, PUF60, OSBPL11, MYBBP1A, RPL34, TPMT, TSEN34, UBE2M, PML, NRBP1, USP47, G3BP1, UTP4, MAP2, TMED2, MTHFD1, DNAJB1, DNAJB4, MAPRE2, DDOST, CRK, DPYSL2, ATP5F1D, CALB2, ACAA1, SNRPA, MATR3, LSM3, CALD1, DBI, KCMF1, HNRNPH2, NDUFA13, ISOC1, UGDH, EIF4G2, SNAP29, EXOSC10, PEBP1, SLC3A2, BANF1, IMPDH2, RIC8A, OTUB1, HNRNPH1, CRYZ, CKB, NUBP1, UTP14A, CDK5, TRMT5, PSMD13, RPL19, RPS19, SIL1, SEPTIN9, PUM3, PDLIM4, TAGLN2, MBNL1, RAB3GAP1, CGREF1, NELFCD, TIMCC, PABPC1, C9orf78, HYOU1, TGOLN2, NIT2, CHERP, DDX54, FKBP10, PACSIN3, MAPRE1, GPHN, SEC24A, TIGAR, ETFA, EWSR1, RPL37A, GLYR1, GMFB, NDUFA5, MRPL22, ARHGAP18, SRSF4, ANPEP, GET3, MTA2, CDC37, RNPEP, ADISSP, RAB11A, TXNRD1, GIPC1, MYL12A, DIAPH1, RPL17, NCAPH, SNX3, PPP1R10, BLMH, RPS24, ATP6V0D1, RGS10, RAN, NUP37, ANP32B, ALDH2, NNT, MANF, MRPS27, NUBPL, DNAJC13, LUC7L, GOT2, SPC25, MCM6, PFDN5, MRPL39, MRPS6, RSL1D1, GSTO1, XPNPEP1, NUCB1, ACTN1, RPL37, SPART, SDF2L1, ERP44, PI4K2A, BASP1, ATP5PO, POLR1C, SOD2, COASY, SLC16A1, XPO7, FBLIM1, RANBP2, CMPK1, AP3B1, SDSL, ABI1, PGM1, PHPT1, DHX36, MOV10, ZC2HC1A, RPS4X, FSCN1, ALDH1A3, FTSJ3, LASP1, METTL1, MED23, BAX, PC, TGM2, TRAPPC11, INF2, RPF2, SREK1, METAP2, PTGES2, PRDX4, PRDX6, LRRFIP1, MRPS31, ZNF207, PPP2CA, PFKM, PURA, HNRNPA3, RELCH, HSPD1, NCBP3, SF1, SUB1, GTF2F1, CTSL, GEMIN4, FNTA, YEATS4, RPA3, DDX47, FKBP14, UBXN1, GLB1, MAP1B, GET4, GOPC, PPP1R14B, ANXA2, H3-3B, NAA15, PGM2L1, PDLIM1, CRTAP, PREP, ATP6V1A, GIGYF2, SAMHD1, CARHSP1, QTRT1, DBNL, CAPZA2, CSTF2, KPNB1, SCRN3, ARHGEF1, GTF3C1, GOLGA2, ACBD3, PRIM2, AASDHPPT, PSMA4, SUCLG1, HTT, EZR, MRPS23, FH, PRPSAP1, HSD17B10, PDCD4, RTN4, SCAF1, TP53RK, NME1-NME2, TRAPPC2, HDAC2, ACOT13, HNRNPF, GDI1, ERH, PPM1F, RBM14, HDLBP, SPTBN1, HPRT1, HDAC1, NUDT8, POLR2E, RRP9, PROCR, CAP1, ST13, PLCB3, NCAPD2, CTDP1, P3H4, VWA8, TBL1XR1, SRSF5, LRRC40, CUL3, SNRPB2, DNMT1, KPNA3, DNAJA3, CSE1L, DARS1, XPO1, ENOPH1, BAG3, YWHAQ, PALM2AKAP2, ASCC2, CHURC1-FNTB, PFAS, TNS3, PEA15, ASPSCR1, GPD1L, POLR1A, NIP7, TXLNG, HSPA9, COPB1, POGLUT2, TRIP6, CRYBG1, CCT6A, DCTN4, PFKL, YLPM1, LRPPRC, PRRC1, PLS3, RPL35, GNL1, SMC1A, NSF, KARS1, ECPAS, CTH, CCT7, SRSF6, PNPT1, ZCCHC8, CCT3, S100A10, RIDA, PEF1, EDC3, MTPN, EFTUD2, RPS23, PSAT1, GTF3C2, RCN2, PPAT, PNP, SNW1, FTL, CRABP2, GNL3, HK1, CYFIP1, SMARCA4, CHAMP1, GNS, VRK1, DDX56, TMED10, FTO, INTS3, GAA, PHAX, NMT1, EIF6, AKT1, TRIP13, ZYX, SRP9, CFDP1, NAF1, NUCB2, SNRPN, SF3B2, ADH5, MIF, CRNKL1, MYO1C, RCC1, EEF1B2, PSMC4, ACO2, HSD17B4, SAP18, GNPDA1, NDUFA10, POLDIP3, NAA25, GSTT2B, SEC23A, PSMC2, FKBP2, TPM1, RPL30, RBP1, DCTN3, RBM3, SH3BGRL, NCAPG, DDX27, SYAP1, CSNK2A2, ELP1, CHMP1A, LGALS3, TARS1, DYNC1LI2, HSPB1, IK, SERPINB6, ALDH5A1, TIMM8A, KPNA4, PSMD4, LIMS1, LIG3, OTUD6B, HADH, USP9X, SRC, M6PR, UTRN, HMBS, IQGAP2, SHTN1, PDCD5, TXN, FBXO7, OXSR1, MRPL15, AP3S1, CZIB, SNX6, TRMT112, INTS13, FKBP4, RPA1, B2M, G3BP2, CLPX, RAB21, PRPSAP2, C11orf58, CHMP2A, YBX3, UBE2K, TXLNA, WDR12, SGTA, OPA1, NOL10, RANBP3, NEDD8-MDP1, OGA, MARCKS, USP14, CHMP4A, RFK, HPDL, CFAP20, RBM17, ARF5, SSB, EP400, SDF4, RPL8, RPLP0, PDCD11, NUP188, COPG1, ARFGEF1, PSME1, TXNDC5, VDAC3, CUL2, TAF9, FAM107B, DYNLL1, ZNF638, THUMPD1, ARCN1, UTP15, SHOC2, LTA4H, GLO1, QKI, RPL13, SRSF1, HK2, GSTK1, HIBCH, ANXA3, PPP1R8, RECQL5, FUS, NUDCD1, PCBP1, PSMD11, RPL23A, SEC24C, RPP25, WDR43, ACAT1, MRPL11, FAU, POFUT1, SUMF2, AIFM1, MRPS35, HEBP1, LRRC59, RPL6, PGRMC1, MTAP, STIP1, PSMA1, CSDE1, HNRNPD, VPS26A, ARL1, ANXA5, POLDIP2, LGALS1, PPA1, CALR, EPDR1, HSP90AB1, RACK1, DTYMK, SORD, ELAC2, TOMM34, ILKAP, MPST, PRPF8, PGM2, GPX4, CSNK2A1, RPS28, CSNK2B, MAP2K1, MTREX, UQCRH, CETN2, CFL1, STAG2, TCERG1, PAAF1, MAP2K2, IFRD2, H1-2, RALY, COPS2, NNMT, ZPR1, AP2A2, EIF1AX, KHDRBS1, PAF1, EIF3E, TARS3, AKR1B1, LMNB2, PDP1, HEATR1, DOCK10, RAE1, CARS1, OPTN, RPS20, TSNAX, CPSF3, AP1B1, SERBP1, PPP3CA, MAP4K5, EIF3K, CTPS2, SMCHD1, SNRNP40, RALGAPA1, AHCY, IAH1, POTEJ, CCDC47, RAD23A, DIS3, AP2A1, CAMK1, ISG15, DNAJA1, FKBP9, FLII, XRCC1, RAB7A, LMNB1, PMPCA, ADPGK, SEC23IP, GPATCH4, RPS6KA3, CNOT12, PLOD3, DCTN1, NDUFAF2, CKAP5, FAF1, GLRX3, PSMC1, NUCKS1, ATAD3A, MTHFD1L, PPP2R2A, UCHL3, VDAC1, PSMB7, MTHFD2, ANXA4, BROX, NAA10, SAMD9L, YBX1, PM20D2, DYNC1I2, RNF213, KIF5B, PSMB9, ADI1, EEF1G, PPAN, RDX, ZNF687, PARN, LAS1L, UBE2N, PPIB, PSME3IP1, ANAPC4, ABCF2, EIF4A1, GMPPA, SERPINH1, NAXE, IARS2, TRAP1, KLC1, RPL22, STAT1, IMP3, PITPNA, EIF4E, CDC123, XRN2, AARS1, KYAT3, SRA1, PSMD12, ARPC5L, PPME1, MCTS1, SPAG9, CHMP5, FLNA, LACTB, ECH1, CCN1, HSPA4L, WNK1, MRPS17, EIF2AK2, NES, CDK2AP1, TKT, EXOC5, MACF1, TSFM, LARP4, IMPA1, HMGCS1, ECHDC1, IRGQ, DCAF13, TRAF2, HADHB, ZNF326, EPS15L1, SH3BGRL3, NPC2, CAPG, HIBADH, COPS3, IWS1, DDX5, PELP1, ANXA7, MCCC1, CEBPZ, GRWD1, EIF2S1, TRAPPC3, PCID2, UPF1, AKR1C1, GBE1, MDN1, MCMBP, COX5A, PPP2R5D, LMNA, SMC4, RBM5, MCEE, DDX18, TFAM, S100A11, DDT, IDH2, TMOD3, EXOSC8, U2SURP, NDUFV2, LANCL1, KANK2, CAD, NGDN, PGK1, SND1, TTI2, DDX39B, LRRC47, COX4I1, PES1, VPS51, RPS11, FAHD2A, SEPTIN7, CDC23, UQCRC2, PPP4R3A, BTF3, KYNU, PNN, PSMA2, TXNL1, CCT5, UCHL1, CBX1, MEPCE, CANX, PRMT1, ARHGAP17, C17orf75, FYCO1, UBA1, GMPS, RNF114, HEATR5B, ATIC, ME2, AGL, VPS25, ESYT1, SF3B5, VASP, TRMT6, HSPBP1, RPS15A, WDR82, PDLIM7, SH3KBP1, TRIP11, UBL4A, DRAP1, LPP, PDCL3, NT5C2, RPL26, GFPT2, CTIF, ARPC4-TTLL3, SF3A1, RPL13A, RAVER1, OGDH, HEXIM1, ALDH1A1, IPO9, SKP1, LGALS3BP, LSM6, NOP2, CPSF6, AP2B1, TPM2, CNOT7, NOL11, PSMD1, SNRNP70, PFDN6, PPP1CB, ACO1, PAPOLA, CPOX, CPSF1, NOMO3, SPTBN2, BPNT1, DSTN, BCAT2, YWHAB, PFDN4, MAT2B, RPS12, AKAP8, C8orf82, BLVRA, CACYBP, ITGB1, SRSF10, ZC3H18, PLIN3, ECI2, IFI16, DDX3X, WASHC5, DCUN1D1, RBM26, PSMD3, PSMD14, UBL5, SEPHS1, LUC7L2, RBMX, PFDN2, PUM2, PTPN12, APOBEC3C, GSDMD, NUP107, EIF4A3, NUP35, RRM1, FXR1, APEH, GBF1, PRXL2A, CCT8, PFKP, LSM4, LIMCH1, QNG1, DIDO1, TIA1, HNRNPM, NOP10, MTR, DEK, MRPL24, PRCP, SMNDC1, PRDX5, IQGAP1, PCBP2, CHLSN, HCFC1, CDK1, FABP5, NOP58, DCPS, UBE2I, KHSRP, AP3D1, HSPA1B, RCN3, PDIA4, GID8, EEA1, TRIM33, CASP3, PDCD6IP, OAT, FUBP1, SMS, PITPNB, TNPO1, CPSF2, ME1, RPS21, ILK, RAC1, PYCR1, CIRBP, NUP98, SF3B1, SNX12, ELOB, GTF3C4, POP1, USP5, RARS1, CNOT11, P4HA1, RPS3A, KPNA6, EIF2S2, GOLPH3, FAM114A1, EML4, TP53BP1, ADK, RUVBL2, CLTA, ESD, HGS, PLBD2, SLTM, LGALSL, POLR2G, HNRNPA0, HNRNPUL2, GCLC, MRTO4, CLEC16A, ARPC5, RCN1, ZW10, SSBP1, P4HB, MCRIP1, CD109, POLR3A, CTNND1, TAX1BP3, RPL31, LZIC, SRSF3, DNM1, SMAD4, UBE2G1, FBL, NFIC, ATP6V1F, NHP2, VBP1, PGP, U2AF2, UBE2G2, AHCYL1, HSP90B1, WIPI2, S100A4, MAIP1, PRKAR1A, MRPS7, SF3B6, TM9SF3, RPS8, SARS1, TLN1, PSME2, INTS14, MAP1A, CNDP2, ARHGAP1, PPHLN1, S100A13, H2AZ2, GTF2F2, MCM4, MRPL44, COPS5, PPP2R5E, AK4, DLD, FAM50A, MRPL49, OAS3, VAPA, PPM1G, LAP3, TIMM50, RTRAF, FOXK1, UBE3A, COPA, COMMD8, EIF3B, POLR2A, WIZ, RPL7L1, CRYZL1, AKAP12, PSMG2, CNBP, ATP5F1C, CTTN, PGD, NDUFAB1, SMAD3, MMUT, PDHB, PPFIBP1, WDR11, AMPD2, UBAP2L, MAP1S, CAPNS1, ARL3, RPL38, GCDH, MRPL20, PAK2, DPF2, CIP2A, CMBL, DNPH1, HSPE1, RTCA, FAH, UBA2, NUCLEOLIN, PAFAH1B3, EIF4G1, UBQLN4, SNRPE, AIMP2, CLASP2, LUZP1, NLE1, SMU1, PIP4K2C, HSPH1, TPD52L2, UFD1, RPL28, LSM8, IPO4, DIP2A, POLD1, AARSD1, IDI1, COMMD6, GPX1, USP15, ATXN2L, XPOT, COL5A1, LRPAP1, TJP1, EXOC2, EIF4H, RPL27A, NUMA1, EPS15, TOP1, NCAPG2, MYH9, CCDC137, DYNLRB1, CDC42, TCP1, RPL12, S100A16, PRKDC, RRBP1, TRA2B, TOR1A, TBC1D15, PQBP1, UBE2O, RPL18, SCFD2, RPL36, ABHD10, MNAT1, NUDT21, SUPT6H, ANXA1, MRM3, RPL3, ATP5PB, RRP1, RTTN, SBDS, THOC6, FDPS, SRXN1, SRRM2, AK6, PSPH, MYDGF, RBFOX1, TSG101, CAT, LAMP2, TFG, L3HYPDH, SH3GLB1, COPB2, MYD88, PPIL1, PYM1, GOLGA4, PSMA7, ACOT7, SYPL1, APEX1, BAG2, SLC25A24, CD2AP, EIF3H, YTHDC1, TFRC, HMGA1, PWP2, SLC1A5, HSPA14, GFM2, XPO5, TSR1, USP24, PRPF19, SRP54, BCAS2, MCM7, RAB18, MIX23, SHMT2, IPO11, STMN1, COPS7A, RPS2, SMC2, MAP4, DAZAP1, NOP56, UBE2L6, SEC16A, EIF2A, RPS25, OSBP, KPNA1, ALDOA, SWAP70, XRCC5, DHX9, SNRPD1, ECHS1, NDUFS2, APIP, ALDH1B1, PBK, DDX10, TBC1D13, EXOSC9, PSME4, GPD2, GEMIN5, HADHA, ANP32A, TBCA, IDH3B, SHMT1, AP2M1, MAGED2, RPS3, LPXN, MRPL53, PGM3, HTRA1, OSBPL9, RFC4, UBE2L3, RPL5, SERPINB9, EEF2, RPL18A, HACL1, SMYD5, CAPN2, DHX38, DDX6, BCAT1, EIF2B5, NUDT2, EIF2D, CAPZA1, PPP5C, GALNT2, DDX23, CORO1B, SRSF11, TUBA4A, BCAP31, AP2S1, VCL, API5, PNO1, PCYT1A, EIF3M, DDX1, ZNF598, GTF2I, RPL23, GAPDH, GGCT, AHSA1, THRAP3, ARFGAP1, DCTN5, NUDT16, NHERF1, ARF6, RBBP4, PRTFDC1, AKR1C3, SNX2, NOLC1, PRPF3, TTC4, COPS4, FERMT2, RPL4, BRAT1, DNPEP, CNOT9, TXNDC9, ARPC3, UBA5, NUDCD2, GSR, RRAGA, CLIC1, DKC1, OLA1, PMM2, FAM120A, DOCK7, COX5B, IGF2R, ACAA2, NAA50, GAK, RMC1, RUVBL1, JPT2, DTD2, SART3, SEPTIN11, LYPLA2, TIMM10, AIP, FHL1, TUBB6, CBR1, STOM, MRPL1, RPS6, CALM3, NAMPT, REPIN1, RPS9, UGP2, GGH, SEPTIN2, YWHAG, COPS8, MRPL10, NDUFS3, CHMP4B, SKIC3, CCT2, PDHA1, ACTR1A, EPRS1, AP1G1, RAB14, PSMB2, GART, EMC2, RPL10, PRKRA, POMP, GRHPR, SPC24, NUDT5, RRP7A, HMGB3, WARS1, CNN2, SUPT5H, NCKAP1, PPP1R7, NSFL1C, GORASP2, ELOC, CAPRIN1, RPL7A, TIAL1, NUDT19, PSMG1, PPP6C, ATP6V1E1, IGF2BP3, THOC2, IMPDH1, LMAN2, PDCD6, NUDT4, RPL27, CLIP1, MYCBP, CAP2, SAP30BP, FLNB, PRRC2C, SDHB, PHGDH, CLTC, SPR, TXNDC12, TRAPPC8, PARP4, PRPF31, LONP2, TMSB4X, S100A6, ATP1B3, ANKHD1, GLUL, WDR5, RHEB, EXOSC6, PFN1, DPP9, AK1, TUBB, PHF5A, SYNCRIP, RSU1, TBC1D4, SFPQ, TTC1, PSMB1, RPSA, PARK7, MCM5, KLC2, PITRM1, DENR, LAMP1, PLRG1, HNMT, CIAO1, OGFR, IDE, SARNP, ERCC2, LDHA, MID1, SMARCD2, MRPS22, WASHC2A, HP1BP3, SCYL2, H2AX, PATL1, PFN2, ARHGAP5, MESD, ATP6V1G1, PSMB4, RPL29, ATP5F1A, EIF3F, EIF2B2, ALDH7A1, PDLIM5, TCEAL4, HNRNPR, CNOT1, DENND4C, BRF1, CBX3, CAVIN3, HMGB2, NUTF2, NSUN2, HINT1, THOC3, CS, DUT, AQR, SAFB2, SDF2, SRSF9, SNRPD2, BUD31, ERAP1, RBX1, PARP1, ZFR, PSMF1, RPL21, RAP1GDS1, PCK2, PPID, CUTA, MRPL14, DDB1, ZGPAT, PDHX, MOCOS, NDUFA6, MTX2, GLS, SURF4, MRPL13, ITCH, PDXK, EPB41L2, YARS1, RPL7, RBM42, NAP1L4, MACROH2A1, HUWE1, CCDC12, STAM, PLOD1, PDS5A, VARS1, DYNC1LI1, RNPS1, NDUFV1, HMGCL, HSP90AA1, DDX46, RO60, ARPIN-AP3S2, HDGFL2, MON2, YWHAE, DBR1, SF3A2, MYO9B, SNRPA1, SDAD1, SFSWAP, GSS, HTATSF1, ELAVL1, NUP155, RPS5, DLAT, DNAJC9, STOML2, NAPG, CPNE1, ZC3H15, ITPA, DCTN2, ERP29, PTBP3, INTS9, PPIE, VPS16, ALYREF, SMARCA5, HM13, TRIM28, GFPT1, DHPS, BRIX1, ANXA11, CCT4, COL6A1, ERLIN2, RELA, ASCC3, ABRACL, EIF3L, PIN4, ACAT2, SLX9, PSMB3, TNFAIP2, TIMM44, CTSB, USF2, PRPF6, TMED7, HNRNPK, P4HA2, FASN, HNRNPH3, TPI1, UBAP2, CTNNA1, DFFA, PDIA3, AP3M1, PSIP1, DHX15, AKR1A1, TRA2A, ENAH, NDRG3, KIF1C, CFL2, SF3B3, EIF3C, ABHD14B, NUP133, WBP11, RAP1B, RPL24, DAP3, HSPA5, USP7, DLGAP4, EMG1, NDUFA2, SRSF2, PRCC, PPIF, RBM28, PSMD2, EIF5A, STAU1, ACTR2, TATDN1, SPATS2L, CHD1L, EXOSC3, VCP, UBFD1, EDC4, ACADVL, CBX5, IARS1, BMP1, MRPS2, ELMO1, VPS45, DDX21, G6PD, CLUH, DAB2, MAN2B1, MRPL19, NAT10, DYNLT1, CSK, NUP50, PSMD7, SNRPC, PTGR1, HNRNPA1, TUFM, DNAJA2, ITGAV, PDZD11, PPP1R12A, NLN, ATP5MG, CDC5L, EIF3I, PPP2R1A, GNAI2, CTNNBL1, CLIC4, DNAJC17, SEC31A, SNX9, RBM12B, WDHD1, SKIC8, KPNA2, EFHD2, SART1, UROD, SH3PXD2B, ATOX1, RPL11, DHX29, EIF4B, TPT1, LARS1, C1QBP, RECQL, XAB2, COPE, CRKL, UPF2, SUCLG2, SLC25A6, NOB1, CUL4B, ABCF1, DERA, PRMT5, CYRIB, CCDC124, MOB1A, LRRFIP2, BZW1, RCOR1, PAFAH1B2, PPIG, AFG2B, SRSF7, PRRC2A, TPP1, DNAAF5, JMJD6, EHD2, LAMC1, TBCD, CIAPIN1, RPS7, RBM4, CCDC43, DPY30, MCCC2, ACTA1, CLNS1A, FARSB, PYCR3, PAICS, RAB6A, WDR33, REXO2, CTSD, TARDBP, FKBP3, TBCE, GYG1, PSME3, TNPO3, YARS2, FERMT3, ATP6V1B2, CTNNB1, MYOF, NPLOC4, BAZ1A, WDR36, YTHDC2, UGGT1, RPLP2, PDCD10, HBS1L, RPS18, FHOD1, COG5, PRPS1, LIMA1, ACTL6A, AP1S2, PKM, RPL35A, BCL2L1, DHX16, CTPS1, RPL10A, TRNT1, NCDN, RRM2, RPIA, HARS1, TTLL12, ATE1, UBQLN1, CCAR1, NUP160, ILF3, FKBP5, RPS29, MED24, RPL15, EBNA1BP2, CARMIL1, DHX40, RAD21, GSTM4, CSNK1A1, APOL2, NASP, CHD1, OGT, BYSL, RAB1A, SRP72, PEPD, TTC39C, RPL32, C12orf43, ALDH18A1, CPNE3, ACTR10, AKR7A2, LACTB2, RANGAP1, ARF1, GSTM3, PRPF4, MYG1, PGLS, ADSL, CAVIN1, MAPK1, GCLM, FOCAD, HDHD5, PCBD1, CHD4, ATG3, CNN3, CAMK2D, PAFAH1B1, ACADSB, ALDH3A2, PUS1, NUP93, NT5DC1, SON, PXN, SSRP1, HNRNPC, PSMC6, PRDX3, EHD4, WDR77, NONO, FUBP3, EIF4EBP1, RPN1, RAD23B, PRDX1, RPP30, LUC7L3, SLC25A5, ETFB, AK2, NPM1, TALDO1, PAPSS2, STAT3, SNTB2, PLOD2, XPO4, PSMA5, HSPA4, CD44, COG8, PLS1, SERPINE1, SOD1, ENO1, ATXN10, GAPVD1, CHMP1B, PRKAR2A, USO1, GARS1, ACACA, PBDC1, SCRN1, MT-CO2, EIF2B1, IGF2BP2, SCP2, LMAN1, SNX1, PSAP, EIF3A, TXNDC17, WDR18, CORO1C, PIR, SEC24D, UHRF1, TPR, GRPEL1, C1orf52, PTMA, TSN, FN3KRP, KRT18, NUP85, VAMP7, GLRX, UBR4, COPG2, TK1, CHORDC1, RAB2A, SAFB, PLAA, HTATIP2, PDIA6, AHNAK, RPS10, HNRNPU, MAD2L1, PRP4K, DDX42, ATP5F1B, EEF1E1, MARCKSL1, RPL14, PPIA, NARS1, ADRM1, CDK11B, HNRNPDL, TPX2, GLUD1, THOP1, NAA35, HDHD2, TMPO, DUS3L, RANBP1, DBN1, PSMC3, EXOSC4, PSMD8, ROCK1, POLR1E, COL1A1, CPSF7, PRKCA, CWC15, HMGN5, DST, HNRNPAB, IPO5, DUSP12, OSBPL1A, ABCF3, ABR, AFG2A, RPS27A, CCDC86, GLG1, CTBP1, GTF2E1, CLINT1, SF3A3, AHNAK2, POLR2L, RBBP7, DAP, PRPS2, HAGH, SUPT16H, FBXO22, DDX19A, MRPS9, VIM, BIN1, MSTO1, GNPNAT1, UBA3, COTL1, HPCAL1, SAE1, HSPE1-MOB4, NCBP1, VPS4B, CHCHD3, TEX10, FIP1L1, ANK3, HOOK3, RBM15, DRG2, GDI2, DECR1, ACSL4, TWF2, NOL9, PGAM1, UBR5, PDE12, NXF1, ARHGAP35, RRS1, ZRANB2, NUP62, CAND1, SNRPD3, PSPC1, DNM2, PABPN1, AKR1D1, SRRM1, PRPF40A, RRP12, IPO7, AP1M1, FARSA, SNRPG, EIF3G, GBA1, SP100, BCLAF1, PARG, PICALM, HNRNPA2B1, ACLY, RNF20, NANS, PLPBP, DRG1, HDGF, ECI1, RPRD1B, METAP1, EHD1, RIOX2, EXOC7, ANXA6, NUDC, SRGAP1, DNAJB6, COX6B1, ACTN4, SCAF8, NOL6, RRAGC, IVD, MAP1LC3B, TCEA1, MAT2A, RBM25, STK26, DPM1, POLR2H, HAT1, HNRNPUL1, PHB2, COPS6, MSH2, SH3GL1, EIF2B3, TRIM25, PSMA6, METTL16, RTCB, MRPL46, POLR2B, HSDL2, RPS16, PHB1, RBBP6, NPEPPS, TBCB, DIMT1, UFL1, GOT1, ERC1, PCMT1, UQCRFS1, COPZ1, SELENOH, ARF4, ASPH, SLIRP, RAD50, GSPT1, USP10, BZW2, BOP1, MCM3, FLAD1, NPM3, ZC3H14, SF3B4, NAE1, SLK, MDH1, DNAJC8, PSMD10, GTPBP4, MRPL45, UBTF, TSLIG3A, PRDX2, MVK, RPN2, MRI1, SNRNP200, RPS26, TP53I3, RAB10, COL12A1, PALLD, RPP40, LDHB, PTPRF, BCCIP, PSMD6, BID, NUP214, STRAP, PURB, GOLGA3, AKR1B10, ABCE1, UBLCP1, UCHL5, N4BP1, KEAP1, RIN1, DPP3, DDX39A, UQCRB, RNGTT, RNH1, EIF3J, LONP1, TMED9, CLTB, NAPA, HNRNPL, NOP16, RAB1B, PGAM5, MAD1L1, POGLUT3, ERO1A, PA2G4, PSMD9, FTH1, MMS19, MCM3AP, TUBA1C, DCPH1, EDF1, UBA6, ALKBH5, TKFC, IDH1, DCXR, FN1, PNPO, SAR1A, PSMA3, PPP1CA, PWP1, GRB2, LOC102724594, UBE2V1, MSH6, POLR2I, CSTF3, NUP205, GFUS, NQO1, PSMB5, SYMPK, NOC2L, MTRR, AIMP1, EIF2S3, SCFD1, MSN, SUPT4H1, GANAB, VPS35, XRCC6, SRP14, CELF1, TMEM263, IGF2BP1, SRP68, DDX17, PTPN11, CSRP2, JPT1, NUDT1, GCN1, SRRT, CSTB, RHOC, NUP88, AGTRAP, CLASP1, ASNS, ETF1, PSMC5, KAT2A, FHAD1, TSLIG3B, ARGLU1, CTSC, RBM12, QRICH1, LIG1, AKAP8L, GABARAPL2, C1orf35, NENF, USP39, TPM4, MDH2, RPS13, BAG6, TRIR, CALU, FMR1, ZC3H4, DDX49, CUL1, CYCS, EEF1A2, NDUFS1, GFM1, SEC13, DDAH1, FASTKD4, HEATR3, COPS7B, KDM2A, CAPN1, FIS1, HEXB, KDM1A, MRE11, ATP5MF-PTCD1, PSMB6, SMC3, EIF5, PPIH, P3H1, LYPLA1, ACOT9, ARPC2, SEPTIN10, PLEC, DNAJB11, NOC4L, EIF5B, TCOF1, TOP2B, EIF3D, RPS14, ILF2, RBM19, PYGL, SRM, SMARCC2, ZC3HAV1, BLVRB, DYNC1H1, APRT, TERF2IP, ADAR, NUB1, HMGB1, PRPF38B, CAB39, UAP1, EIF1, SPTAN1, ACTR3, PYGB, DOCK5, SLC35F6, RAB3GAP2, CAPZB, CDK5RAP3, PCNA, VAT1, H1-4, SEH1L, VPS29, PTGES3, RPLP1, TYMS, POLR3C, SLC4A1AP, RPL36A, ATP6V1C1, RABEPK, MAP7D1, CHMP3, CWF19L1, YWHAH, IST1, PDAP1, CDV3, COMMD4, PSMD5, RNF181, LARP1, UBE2C, WDR1, ENY2, VPS4A, UMPS, DPYSL3, PPA2, MYO1B, YWHAZ, LANCL2, TSLIG2, ANKFY1, BTAF1, BUB3, ATP5PD, DCTD, RAB5C, FEN1, VDAC2, DDX50, STK39, RBM39, HEBP2, ARHGDIA, COLGALT1, RPA2, MVP, MCM2, EDIL3, THOC5, SKIC2, GALK1, FLNC, ADSS2, MRPL47, TAF15, PDXDC1, NIBAN2, CCAR2, RMDN1, PFDN1, TPP2, ACADM, TRAPPC4, ACP1, RCC2, SRI, SS18, LSM1, COIL, EIPR1, GALE
Column: 41467_2023_41828_MOESM4_ESM.xlsx-Sheet2-Unnamed_3
Caption: the consequences of dual treatments, tandem-mass-tags (TMT) was applied to quantitate the proteome of H179**2**  Supplementary Data 2

Paper: PMC10564741
